Source: Rummagene, which extracts columns of genes from supplementary tables. Genes are given as human symbols even where the study used another organism, and not in the table's order.

Genes (93): SLC9B2, PABPC1L, DES, MAGEE1, SOAT1, ROBO4, RFXAP, IL1B, RPS18, TMEM139, TNNT2, UBE2B, CAPZA2, TNF, DGAT1, ACTC1, TBL1XR1, CASQ1, WDR44, VCL, SLC25A4, TMEM43, PRKAG2, LEMD3, C10orf88, VTN, DSG2, NUFIP2, SMAD4, MYL2, IRF2, ERF, PPM1D, TNNI3, ME2, STARD3, PDIA6, XPNPEP3, SPINT2, ERCC4, MYH6, MYL3, FPGT, ABCC9, DSP, ARHGEF15, PHF2, ACTN2, MYLK, IL6, PRPF38B, ATP6V1B2, CETP, NPPB, MYH7, DMD, COQ10B, BCL2L13, PLEKHA3, PLN, PCDHB15, TBX2, COX8A, PRKCB, TPM1, RPS7, LDB3, JUP, ATRNL1, PPIC, SMNDC1, AGK, TNNC1, HK2, MSX2, SGCD, GLS, PKP2, ZNF704, LAMP2, CAV3, ADRB1, RAP2B, HIF1AN, BAG3, TM2D1, MYBPC3, DSC2, MYOZ2, RYR2, SPCS3, CENPQ, ACTA1
Column: 12967_2016_Article_1083.nxml--Gene_id
Caption: See Table **3**  Failing vs non-failingPRKCBRPS7ACTA1PABPC1LATRNL1MYLKNPPBIL6ZNF704TBX2PRPF38BXPNPEP3SOAT1VTNAGKHK2MSX2MYH6ADRB1TM2D1PLEKHA3CASQ1SMAD4GLSJUPSPINT2SMNDC1COQ10BPLNTNNI3PDIA6CENPQTMEM139SLC25A4RYR2TNFC10orf88MYL2MYOZ2DSPSLC9B2ROBO4PPICDESCETPTNNC1NUFIP2BAG3TBL1XR1STARD3ACTN2DGAT1LAMP2SPCS3CAPZA2ERFUBE2BLDB3ACTC1VCLDSG2TAZIL1BRPS18ARHGEF15TMEM43SGCDATP6V1B2PCDHB15MYBPC3RFXAPDSC2TPM1WDR44DMDME2RAP2BPKP2ERCC4PRKAG2PHF2MAGEE1HIF1ANCAV3ABCC9TNNT2MYH7LEMD3COX8AIRF2MYL3FPGTBCL2L13PPM1D

Paper: PMC5123412
